Paper: PMC6969145
Source: Rummagene, which extracts columns of genes from supplementary tables. Genes are given as human symbols even where the study used another organism, and not in the table's order.

Column: 41467_2019_14183_MOESM4_ESM.xlsx-8A-Figure_8A
Genes (7): ADGRG3 CD68 CSN1S1 CSN2 CSN3 ITGB2 LALBA
